Source: Rummagene, which extracts columns of genes from supplementary tables. Genes are given as human symbols even where the study used another organism, and not in the table's order.

Genes (7): ABCG2 CYP1A2 CYP2C19 CYP2C8 CYP2C9 CYP2D6 SLC22A8
Column: CPT-119-314.nxml-Table_1-Enzyme_Transporter

Paper: PMC12816413
